Source: Rummagene, which extracts columns of genes from supplementary tables. Genes are given as human symbols even where the study used another organism, and not in the table's order.

Genes (203): ABCA3, ABCG1, ABHD5, ABI3BP, ACER1, ACP3, ACSS1, ADAMTS12, ADAMTS6, ADAMTSL3, ADIRF, ADRA1B, ADRB1, AIF1L, ANKH, ANKRD1, APBB1, APOBEC1, APOD, ASPN, ASS1, ATG9B, BASP1, BDNF, BMF, BSPRY, C2, CALCOCO1, CALHM2, CAMK1, CASTOR2, CCDC3, CCN2, CCN5, CD247, CD248, CDHR2, CDSN, CGN, CITED2, CLDN1, CLDN7, CLDN8, COL13A1, COL4A3, CORO2B, CRB3, CRYAB, CST3, CST6, CTSH, CXCR4, CYP24A1, DHRS7, DKK1, DOP1B, DPEP1, DUSP1, DUSP10, EDN1, EFHD2, EGR2, ELF3, EPB41L1, ERBB3, ERRFI1, ESPN, FAM107B, FAM131B, FAM25A, FBN1, FHAD1, FHL1, FOXO4, FST, GAB2, GABARAPL1, GALNT7, GHR, GPA33, GPRC5A, GRIN1, HOPX, IL33, IRF5, ITGA7, KCNA5, KCNK15, KCTD14, KLC3, KLF4, KLF9, KLHL38, KRT15, KRT23, KRT7, KRT78, KRT80, LAYN, LIMS2, LIPH, LY6G6C, MAFF, MALL, MAP1LC3A, MAPRE3, MATN4, MC3R, MISP, MMP15, MOXD1, MSLN, MTURN, MUC1, MUC20, MYCN, MYZAP, NDRG2, NEURL1B, NOS3, NPPB, NTRK2, NUPR1, OCLN, OLFML2A, OSR1, OVOL2, PARD3B, PDE6A, PDGFB, PDGFRA, PDLIM2, PDZK1, PIK3CD, PLCB1, PLCE1, PLEKHA6, PLIN4, PLXDC2, PODXL, PPP1R14A, PRDM12, PRPSAP1, PRR15L, PRRG3, QRICH2, RALGAPA2, RASGEF1B, RASGRP1, REEP6, RHPN2, RIMKLB, RIMS1, RIMS4, RND2, RNF39, RPS6KA2, S100G, SBSN, SBSPON, SCNN1A, SH3TC2, SHC4, SLC1A1, SLC22A4, SLC26A11, SLC26A2, SLC34A3, SLC39A2, SLC44A2, SLC4A4, SLC5A9, SLC6A6, SLC7A8, SORBS1, SOWAHB, SPHK1, SPNS2, SPP1, ST3GAL5, STAT5A, STAT5B, STRA8, SULT2B1, SVEP1, TACSTD2, TCP11L2, THBS2, TIGD6, TIMP1, TIMP2, TJP3, TMEM125, TRABD2B, TSC22D3, TSPAN15, UGCG, UPK2, USP54, VGLL1, VWF, WFDC1, YPEL3
Column: 12917_2026_5473_MOESM2_ESM.xlsx-Table_S4-Unnamed_12

Paper: PMC13224623
